Source: Rummagene, which extracts columns of genes from supplementary tables. Genes are given as human symbols even where the study used another organism, and not in the table's order.

Genes (8): CHI3L1, CXCL1, CXCL2, CXCL3, CXCL5, IGFBP2, IL6, VEGFA
Column: ijms-23-14164.pdf-0-Unnamed_0

Genes (11): CSF3, IL10, IL12A, IL1A, IL2, IL22, IL6, MRPS5, PCNA, PPIA, TBP
Column: ijms-23-14164.pdf-2-Gene

Paper: PMC9692434
